Gene lists read by software from the paper's tables and supplementary files (Rummagene). Names were converted to human gene symbols, whatever the organism studied; row order is not kept.

Genes (25): CXCL9, CSF3, KITLG, CCL5, CXCL1, IL4, IL10, IL13, MIF, IL9, CXCL10, CCL27, VEGFA, IL18, IL2, CSF1, CCL2, CCL7, IL6, IL7, IL5, TNFSF10, IL17A, IL1RN, HGF
Column: Table1.xlsx-Table_S1-outcome; Table1.xlsx-Table_S2-outcome; Table1.xlsx-Table_S3-outcome

Paper: PMC11493649
